Paper: PMC8821108
Gene lists read by software from the paper's tables and supplementary files (Rummagene). Names were converted to human gene symbols, whatever the organism studied; row order is not kept.

Column: DataSheet_2.xlsx-Table_S2-Table_S2_Summary_of_histone_acetylation_Modification_regulators; DataSheet_2.xlsx-Table_S5-Table_S5_Univariate_Cox_regression_of_36_histone_acetylation_regulators
Caption: Click here for additional data file
Genes (36): ATAD2B, BAZ2B, BPTF, BRD2, BRD3, BRD4, BRDT, CREBBP, DPF1, DPF2, DPF3, EP300, HAT1, HDAC1, HDAC10, HDAC11, HDAC2, HDAC3, HDAC4, HDAC5, HDAC6, HDAC7, HDAC8, HDAC9, KAT2A, KAT2B, KAT6A, KAT6B, KAT7, KAT8, PBRM1, SIRT2, SMARCA2, SMARCA4, TAF1, YEATS4

Column: DataSheet_2.xlsx-Table_S3-Unnamed_1
Caption: Click here for additional data file
Genes (705): ABCE1, ABL1, ACACA, ACP1, ACTR2, ACTR3, ACVR1B, ACVR2A, ADAM10, ADAM17, ADCY2, AIMP2, AJUBA, AKT1, AKT1S1, AKT2, AKT3, AMER1, ANAPC1, ANAPC10, ANAPC11, ANAPC13, ANAPC2, ANAPC4, ANAPC5, ANAPC7, ANGPT1, ANGPT2, ANGPT4, ANPEP, AP2M1, AP3S1, APBA2, APC, APEX1, APH1A, APH1B, APOL3, ARF1, ARG1, ARHGDIA, ARPC3, ARRDC1, ATF1, ATM, ATR, AXIN1, AXIN2, AXL, B2M, BUB1, BUB1B, BUB3, C1QBP, CAB39, CAB39L, CAD, CALR, CAMK4, CANX, CBX3, CCNA1, CCNA2, CCNB1, CCNB2, CCNB3, CCND1, CCND2, CCND3, CCNE1, CCNE2, CCNH, CCT2, CCT3, CCT4, CCT5, CCT7, CD44, CDC14A, CDC14B, CDC16, CDC20, CDC23, CDC25A, CDC25B, CDC25C, CDC26, CDC27, CDC45, CDC6, CDC7, CDH1, CDH5, CDK1, CDK2, CDK4, CDK6, CDK7, CDKN1A, CDKN1B, CDKN1C, CDKN2A, CDKN2B, CDKN2C, CDKN2D, CFL1, CHD4, CHD8, CHEK1, CHEK2, CIRSR, CLDN3, CLDN4, CLDN7, CLNS1A, CLTC, CNBP, CNTN1, CNTN6, COPS5, COX5A, CRB1, CRB2, CRB3, CREBBP, CSNK1D, CSNK1E, CSNK2B, CSTF2, CTBP1, CTBP2, CTNNB1, CTPS1, CTSW, CUL1, CUL3, CXCR4, CYC1, DAB2IP, DAPP1, DBF4, DCHS1, DCHS2, DCLK1, DDIT3, DDX18, DDX21, DEK, DEPDC5, DEPTOR, DHX15, DKK1, DKK2, DKK3, DKK4, DLK1, DLL1, DLL3, DLL4, DNER, DTX1, DTX2, DTX3, DTX3L, DTX4, DUSP2, DUSP3, DUT, DVL1, DVL2, DVL3, E2F1, E2F2, E2F3, E2F4, E2F5, ECSIT, EEF1B2, EFNB3, EGFL7, EGFR, EIF1AX, EIF2S1, EIF2S2, EIF3B, EIF3D, EIF3J, EIF4A1, EIF4E, EIF4EBP1, EIF4G2, EIF4H, ENTPD1, EP300, EPCAM, EPRS1, ERF, ERH, ESPL1, ETF1, EXOSC7, FAM120A, FAP, FASLG, FAT1, FAT2, FAT3, FAT4, FBL, FBXW7, FGF17, FGF2, FGF22, FGF6, FGFR1, FGFR2, FGFR3, FGFR4, FHL1, FOXF1, FRAT1, FRAT2, FZD1, FZD10, FZD2, FZD3, FZD4, FZD5, FZD6, FZD7, FZD8, FZD9, FZR1, G3BP1, GADD45A, GADD45B, GADD45G, GATA6, GLO1, GNA14, GNGT1, GNL3, GNLY, GOT2, GRB2, GRK2, GSK3B, GSPT1, GZMA, GZMH, H2AZ1, HDAC1, HDAC2, HDDC2, HDGF, HES1, HES2, HES3, HES4, HES5, HEY1, HEY2, HEYL, HIPK2, HLA-A, HLA-B, HLA-C, HLA-DPA1, HLA-DPB1, HLA-DQA1, HLA-DQA2, HLA-DQB1, HLA-DQB2, HLA-DRA, HLA-DRB1, HLA-DRB3, HLA-DRB4, HLA-DRB5, HMCN1, HNRNPA1, HNRNPA2B1, HNRNPA3, HNRNPC, HNRNPD, HNRNPR, HNRNPU, HPRT1, HRAS, HSP90AB1, HSP90B1, HSPD1, HSPE1, IARS1, IFRD1, IGDCC4, IL2RG, IL4, ILF2, IMPDH2, INPP4B, IRAK4, IRS2, ITCH, ITPR2, JAG1, JAG2, JAK2, KARS1, KAT2B, KDM5A, KEAP1, KLRB1, KLRD1, KLRF1, KLRK1, KPNA2, KPNB1, KRT19, KSR1, KSR2, LATS1, LATS2, LCK, LDHA, LEF1, LFNG, LGR4, LGR5, LIMD1, LLGL1, LLGL2, LOXL2, LRP5, LRP6, LSM2, LSM7, LZTR1, MAD1L1, MAD2L1, MAD2L2, MAML1, MAML2, MAML3, MAP2K3, MAP2K6, MAP3K7, MAPK1, MAPK10, MAPK9, MAPKAP1, MAX, MCM2, MCM3, MCM4, MCM5, MCM6, MCM7, MDM2, MDM4, MFAP2, MFAP5, MFNG, MGA, MICA, MICB, MKNK1, MKNK2, MLST8, MLX, MLXIP, MLXIPL, MMP1, MMP2, MNT, MOB1A, MOB1B, MRPL23, MRPL9, MRPS18B, MTOR, MXD1, MXD3, MXD4, MXI1, MYC, MYCL, MYCN, MYD88, NANOG, NAP1L1, NCBP1, NCBP2, NCK1, NCOR1, NCOR2, NCSTN, NDP, NDUFAB1, NF2, NFE2L2, NFKBIB, NGF, NHP2, NKG7, NME1, NOD1, NOLC1, NOP16, NOP56, NOTCH1, NOTCH2, NOTCH3, NOTCH4, NPM1, NPRL2, NPRL3, NRARP, NUMB, NUMBL, ODC1, ORC1, ORC2, ORC3, ORC4, ORC5, ORC6, PA2G4, PABPC1, PABPC4, PAK4, PCBP1, PCNA, PDCD1LG2, PDGFA, PDGFB, PDGFC, PDGFD, PDK1, PEA15, PEBP1, PFN1, PGF, PGK1, PHB1, PHB2, PIK3CA, PIK3CB, PIK3R1, PIK3R2, PIK3R3, PIKFYVE, PIN1, PITX2, PKMYT1, PLA2G12A, PLCB1, PLCG1, PLK1, POLD2, POLE3, PORCN, PPIA, PPM1G, PPP1CA, PPP2R1A, PPP2R1B, PRDX3, PRDX4, PRKAA2, PRKAG1, PRKAR2A, PRKCB, PRKDC, PROM1, PRPF31, PRPS2, PSEN1, PSEN2, PSENEN, PSMA1, PSMA2, PSMA4, PSMA6, PSMA7, PSMB2, PSMB3, PSMC4, PSMC6, PSMD1, PSMD14, PSMD3, PSMD7, PSMD8, PTEN, PTGES3, PTPN11, PTPN14, PTTG1, PTTG2, PWP1, RAC1, RACK1, RAD21, RAD23B, RAF1, RALB, RAN, RANBP1, RB1, RBL1, RBL2, RBPJ, RBPJL, RBX1, RFC4, RFNG, RHEB, RICTOR, RIPK1, RIT1, RNF43, RNPS1, ROR2, RORA, RPL14, RPL18, RPL22, RPL34, RPL6, RPLP0, RPS10, RPS2, RPS3, RPS5, RPS6, RPS6KA1, RPS6KA3, RPS6KB1, RPTOR, RRM1, RRP9, RSL1D1, RSPO1, RUNX3, RUVBL2, SAP30, SAV1, SCRIB, SERBP1, SET, SF3A1, SF3B3, SFN, SFRP1, SFRP2, SFRP4, SFRP5, SHOC2, SIGIRR, SKP1, SKP2, SLA, SLC25A3, SLC2A1, SMAD2, SMAD3, SMAD4, SMARCC1, SMC1A, SMC1B, SMC3, SNRPA, SNRPA1, SNRPB2, SNRPD1, SNRPD2, SNRPD3, SNRPG, SNW1, SOST, SOX17, SOX18, SOX9, SPEN, SPRED1, SPRED2, SPRED3, SQSTM1, SRM, SRPK1, SRSF1, SRSF2, SRSF3, SRSF7, SSB, SSBP1, STAG1, STAG2, STARD7, STAT2, STK11, STK3, STK4, SYNCRIP, TAGLN, TAOK1, TAOK2, TAOK3, TAP1, TAP2, TARDBP, TBK1, TCF12, TCF7, TCF7L1, TCF7L2, TCP1, TEAD1, TEAD2, TEAD3, TEAD4, TEK, TFDP1, TFDP2, TGFB1, TGFB2, TGFB3, TGFBR1, TGFBR2, THBS2, THEM4, THY1, TIAM1, TLE1, TLE2, TLE3, TLE4, TNFRSF1A, TOMM70, TP53, TRA2B, TRAF2, TRIB3, TRIM28, TSC1, TSC2, TTK, TUFM, TWIST1, TWIST2, TXNL4A, TYMS, U2AF1, UBA2, UBE2D3, UBE2E1, UBE2L3, UBE2N, USP1, VAV3, VBP1, VDAC1, VDAC3, VEGFA, VEGFB, VEGFC, VEGFD, VIM, WEE1, WIF1, WNT1, WNT10A, WNT10B, WNT11, WNT16, WNT2, WNT3A, WNT4, WNT5A, WNT5B, WNT6, WNT7A, WNT7B, WNT8A, WNT8B, WNT9A, WNT9B, WTIP, WWC1, WWTR1, XPO1, XPOT, XRCC6, YAP1, YWHAB, YWHAE, YWHAG, YWHAH, YWHAQ, YWHAZ, ZBTB16, ZBTB17, ZEB1, ZEB2, ZNRF3

Column: DataSheet_2.xlsx-Table_S4-Table_S4_The_gene_sets_used_in_this_work_for_marking_each_TME_infiltration_cell_type
Caption: Click here for additional data file
Genes (653): ABAT, ABCA1, ABCB1, ABCD1, ABTB1, ACADM, ACP5, ACTG1, ACTR3, ADA2, ADAM28, ADAM8, ADAMTS12, ADAMTS3, ADGRE1, ADGRE3, ADRM1, AHCYL1, AHCYL2, AHSA1, AIF1, AIM2, AKNA, AKR7A3, AKT3, ALCAM, ALDH1A2, ALDH3A2, ALDH9A1, ALOX15, AMPD2, AMT, ANK1, ANKRD22, ANXA5, APOBEC3A, AQP9, ARHGAP15, ARHGAP25, ARL1, ASB2, ASGR1, ASGR2, ATIC, ATP5F1A, ATP5F1B, ATP5MG, ATP6V1A, ATP6V1B2, AXL, B3GALNT1, B3GALT2, B3GAT1, BACH2, BASP1, BBS12, BCL11B, BCL2, BCL2L1, BCL6, BIRC3, BIRC5, BLK, BRIP1, BST1, BST2, BTN2A2, BTN3A2, BTNL8, C1GALT1C1, C1QB, C1QC, C1orf162, C1orf54, C2CD4A, C2CD4B, C5AR2, C5orf15, CA2, CALD1, CAMTA1, CAPG, CAPZA1, CARD8, CASP5, CBX6, CCDC88A, CCL1, CCL13, CCL14, CCL18, CCL20, CCL21, CCL23, CCL26, CCL3L1, CCL3L3, CCL4, CCL5, CCNA1, CCNB1, CCR2, CCR7, CCR9, CCT6B, CD101, CD109, CD14, CD151, CD180, CD19, CD1D, CD2, CD200, CD207, CD209, CD22, CD27, CD300LB, CD300LF, CD302, CD33, CD36, CD37, CD38, CD3D, CD3E, CD3G, CD4, CD40, CD47, CD48, CD52, CD53, CD59, CD6, CD68, CD69, CD7, CD70, CD72, CD79B, CD83, CD84, CD86, CD8A, CD96, CDA, CDC25C, CDC5L, CDC7, CDH2, CDH3, CDHR1, CDK5, CDK5R1, CEACAM3, CEACAM8, CEBPA, CENPF, CETN3, CFHR3, CFL1, CFP, CHRM3, CHST12, CHST15, CLEC10A, CLEC17A, CLEC1A, CLEC4A, CLEC4C, CLEC5A, CLEC7A, CLEC9A, CLIC2, CLIC3, CLTB, CMA1, CNPY3, CNPY4, CNR1, CNR2, COL23A1, COL4A4, COL5A3, COX7A2L, CPA3, CPM, CR2, CREB1, CREB3L4, CREB5, CRTAM, CRTC2, CRTC3, CRYBB1, CSE1L, CSF1, CSF1R, CSF2, CSF2RA, CSF3R, CSNK2A2, CSRP2, CSTA, CSTB, CTBS, CTPS1, CTSD, CTSG, CTSS, CTSZ, CXCL1, CXCR1, CXCR2, CXCR4, CXCR6, CYBB, CYP27A1, CYP27B1, CYRIA, CYTH1, DAB1, DAB2, DACH1, DAPK1, DAPK2, DAXX, DAZAP2, DBNL, DCAF12, DDX17, DDX55, DEPDC5, DGKH, DHFR, DLC1, DLEU7, DLL4, DNAJC12, DOC2B, DPP4, DPYD, DRC2, DUSP14, DUSP2, DUSP6, DYNLL1, DYRK2, EGR3, EIF1, EIF3M, EIF4A1, ELMOD3, EMP1, EMP3, ENC1, ENG, ENTPD5, ERBB3, ESCO2, ETS1, EVI5, EXO1, EXOC6, F11R, F12, FABP1, FABP5, FADD, FASLG, FBXO30, FCAR, FCGR1A, FCGR2A, FCGR2B, FCGR2C, FCGR3A, FCN1, FCRL1, FCRL2, FCRL3, FCRL5, FCRLA, FERMT3, FES, FFAR2, FGF18, FGF2, FN1, FOSB, FOSL1, FOXP3, FPR1, FPR2, FRAT2, FRMD4A, FST, FSTL1, FTL, FUCA1, FURIN, FUT4, FUT5, FZD2, FZR1, GAB3, GABARAP, GASK1B, GATA2, GATA3, GATM, GBP3, GEMIN6, GFPT2, GIPR, GLS2, GMPR, GNAI1, GNG7, GNLY, GPR137B, GPR18, GPR183, GPR25, GPR27, GPR65, GPRC5C, GPSM3, GPT2, GPX1, GRB2, GREM2, GRIN1, GSTA4, GZMA, GZMH, GZMK, HAL, HAVCR1, HDAC9, HDC, HDGFL2, HELLS, HEY1, HIGD1A, HIVEP2, HK3, HLA-DOB, HLA-DQA1, HLA-DQA2, HLA-E, HNMT, HOXA1, HRH1, HS2ST1, HS3ST1, HSD11B1, HSPA4, HSPA6, HSPB6, HTR2B, HUNK, HVCN1, IARS1, ICAM2, ICAM3, IDH3A, IFT80, IGF1, IGF2, IGFBP5, IGSF6, IKZF1, IL10RB, IL12A, IL17A, IL17C, IL17F, IL17RA, IL17RC, IL17RE, IL18BP, IL21R, IL23A, IL26, IL2RB, IL32, IL3RA, IL4R, IL5RA, ILDR1, INKA2, INPP5F, IRAG2, IRF1, ISM2, ITGA2B, ITGA4, ITGA9, ITGAL, ITGAM, ITGB4, ITIH2, ITK, IVNS1ABP, KANK2, KDM4C, KIF11, KIR2DL1, KIR2DL2, KIR2DL3, KIR2DS1, KIR2DS2, KIR2DS4, KIR2DS5, KIR3DL1, KIR3DL2, KIRREL3, KLHL21, KLHL7, KLRC1, KLRF1, KLRG1, KNTC1, KRT23, KRT80, KRT86, L1CAM, LAIR2, LAMC1, LAMP2, LAMP3, LCK, LCORL, LDB3, LGALS1, LGMN, LILRA5, LILRB5, LIPA, LMNB1, LONRF3, LRP1, LRRC32, LRRC42, LST1, LTC4S, MAGED1, MAK, MAN1B1, MAPK7, MARCKSL1, MARCO, MBP, MC5R, MDH1, METRNL, METTL21A, MFAP3L, MGAM, MICA, MICAL3, MICB, MINPP1, MLST8, MMD, MMP12, MMP15, MMP25, MNDA, MOCOS, MPL, MPZL1, MRC1, MS4A1, MS4A2, MS4A6A, MSRB1, MYL6B, NAA16, NCAM1, NCF1, NCR1, NCR2, NFATC2IP, NIBAN3, NKG7, NME8, NOS2, NOTCH3, NPL, NR4A3, NRP1, NRP2, NUCB2, NUF2, OFD1, OGT, OSBPL1A, P2RX5, P2RY10, P2RY14, PARVG, PDCD1, PDCD1LG2, PDCD6, PDE4B, PDE6C, PDIA4, PDPN, PELO, PHLDA1, PHRF1, PIK3IP1, PILRA, PKD2L2, PLA2G4A, PLAU, PLEK, PNOC, PNPLA6, PORCN, PQBP1, PRC1, PRDX1, PROK2, PRSS23, PSAP, PSAT1, PSMC4, PTGDR2, PTGER2, PTGES2, PTGIR, PTGS2, PTRH2, RAB1A, RAB27B, RAB38, RAE1, RAET1E, RALB, RBMS3, RCSD1, RDX, RETNLB, RETREG1, RGS1, RGS16, RHOA, RNASE2, RNASE3, RNF125, RNF141, RPL37A, RPS24, RPS7, RPS9, RRAGD, RRP12, RTKN2, RUBCN, RYR1, S100A12, S100A4, S100A8, S100A9, SAMSN1, SAV1, SDCBP, SEC14L1, SELE, SELL, SELP, SERTAD2, SH2D6, SH3KBP1, SIGLEC10, SIGLEC5, SIGLEC7, SIGLEC8, SIGLEC9, SIRPA, SIT1, SKAP1, SLA, SLAMF9, SLC15A3, SLC18A2, SLC25A37, SLC35B3, SLC6A4, SLC7A7, SMCO4, SNURF, SP100, SPCS3, SPIB, SPP1, SRA1, ST3GAL6, ST8SIA4, STAB1, STAC, STAP1, STEAP4, SYNM, TACSTD2, TAGAP, TBX21, TCL1A, TEX264, THBD, THUMPD2, TIGIT, TIMM13, TLR8, TMBIM6, TMED2, TMPRSS3, TNFAIP2, TNFRSF10C, TNFRSF17, TNFRSF1A, TNFRSF6B, TNFSF14, TNIP2, TOGARAM2, TRAF1, TRAF3IP2, TRAT1, TREM1, TREM2, TREML1, TREML4, TSLP, TXNIP, TYRO3, UBASH3A, UBD, UPK3A, UPP1, VCAM1, VNN1, VNN2, WNT5B, XPO6, YBX2, ZAP70, ZCCHC2, ZEB2

Column: DataSheet_2.xlsx-Table_S6-Table_S6_Spearman_correlation_analysis_of_the_36_histone_acetylation_regulators
Caption: Click here for additional data file
Genes (35): ATAD2B, BAZ2B, BPTF, BRD2, BRD3, BRD4, BRDT, DPF1, DPF2, DPF3, EP300, HAT1, HDAC1, HDAC10, HDAC11, HDAC2, HDAC3, HDAC4, HDAC5, HDAC6, HDAC7, HDAC8, HDAC9, KAT2A, KAT2B, KAT6A, KAT6B, KAT7, KAT8, PBRM1, SIRT2, SMARCA2, SMARCA4, TAF1, YEATS4

Column: DataSheet_2.xlsx-Table_S6-Unnamed_1
Caption: Click here for additional data file
Genes (35): ATAD2B, BAZ2B, BPTF, BRD2, BRD3, BRD4, BRDT, CREBBP, DPF1, DPF2, DPF3, EP300, HAT1, HDAC10, HDAC11, HDAC2, HDAC3, HDAC4, HDAC5, HDAC6, HDAC7, HDAC8, HDAC9, KAT2A, KAT2B, KAT6A, KAT6B, KAT7, KAT8, PBRM1, SIRT2, SMARCA2, SMARCA4, TAF1, YEATS4

Column: DataSheet_2.xlsx-Table_S12-Table_S12_Differentially_expressed_genes_between_HAcluster_associated_with_survival
Caption: Click here for additional data file
Genes (587): ABCB11, ABCB4, ABCC10, ABHD3, ABI1, ABL1, ACLY, ACTL6A, ACTN4, ACTR2, ACVR1, ADAM17, ADAM9, ADCY6, ADD3, ADNP, ADNP2, ADSS2, AEBP2, AGPS, AKAP10, ALMS1, ANKEF1, ANKIB1, ANKRD11, ANKRD40, ANKRD52, ANLN, ANP32E, AOX1, APAF1, APPL1, ARFGAP3, ARHGAP11A, ARHGAP21, ARID1A, ARL13B, ARL6IP6, ASAP1, ASAP2, ASPM, ASXL1, ATAD2, ATF2, ATF7, ATN1, ATP11A, ATP2B1, ATP2C1, ATP8B2, ATP9A, ATXN2L, ATXN7L3, ATXN7L3B, B3GNT5, B4GALT5, BAZ1A, BAZ1B, BAZ2A, BCL2L2, BCL7A, BCL9, BCL9L, BCOR, BLTP3A, BPTF, BRD3, BRD4, BRPF1, BTBD3, BUB1B, C1GALT1, C2CD5, CAD, CALU, CAMSAP1, CAMSAP2, CAND1, CAPN1, CAPRIN1, CAPZA1, CARM1, CASC3, CASP2, CASP8, CASP8AP2, CBFA2T2, CBX1, CBX5, CCAR1, CCDC88A, CCDC93, CCNI, CCNYL1, CCSAP, CD2AP, CDC27, CDCA7L, CDK19, CDK2, CDYL, CENPF, CENPQ, CENPU, CEP170, CHML, CKAP2, CKAP5, CLCN6, CNNM4, CNOT6, CNOT9, COPB1, CPD, CPSF6, CREB1, CREB3L2, CRKL, CRLF3, CTDSP2, CTDSPL2, CTH, CUL4B, CWC22, CYP2C8, CYP2C9, DBR1, DCAF16, DCAF7, DCK, DCLRE1B, DDX21, DDX42, DEK, DENND5A, DESI2, DHX15, DHX40, DHX9, DIP2B, DLG5, DMGDH, DNA2, DNAJC10, DNAJC13, DNMT1, DOCK7, DOT1L, DR1, DTL, DVL3, DYNC1H1, DYNC1I2, DYRK2, E2F3, E2F8, ECT2, EHBP1L1, EHHADH, EIF2AK2, EIF4A2, EIF4G2, ELMO2, ENAH, EP400, EPB41L2, ERMP1, ERV3-1, ESCO1, EXOC7, F11, F13B, FAM111B, FAM168B, FAM193A, FBH1, FBXO30, FBXW8, FIGNL1, FKBP14, FNBP1L, FNDC3B, FNDC5, FOXJ3, FOXM1, FOXQ1, FUBP1, G2E3, G6PC1, GAS2L3, GBP7, GFPT1, GGA3, GIGYF2, GLS, GMCL1, GNA13, GNL3L, GPD2, GSTCD, GTF2H3, GTF2IRD1, GTF3C4, GTPBP2, GYS2, HACD2, HAUS2, HAUS6, HCFC1, HEATR1, HEATR6, HGS, HIF1A, HLTF, HMGN4, HMGXB4, HMMR, HNRNPH1, HNRNPR, HNRNPU, HNRNPUL1, HP1BP3, HPS4, HSPA13, HUWE1, IARS1, ICE1, IGF2R, ILF3, INCENP, INTS2, IPO5, IPO7, IPO9, IQCB1, ITGA5, ITGA6, ITGAV, ITGB1, IVNS1ABP, JARID2, JRKL, KANSL2, KAT7, KBTBD2, KCTD9, KDM3A, KDM3B, KDM5B, KDM5C, KDM6A, KHDC4, KIDINS220, KIF2A, KIF5B, KITLG, KLHL23, KNTC1, KPNB1, LAMB1, LAMC1, LBR, LEMD3, LIMS1, LMNB1, LMTK2, LOX, LPP, LRCH3, LRIG3, LSM14A, LSM14B, LUC7L3, LUZP1, M6PR, MADD, MAML1, MAP3K3, MAP3K7, MAP4K3, MAPK1, MARK2, MASTL, MAT2A, MCAM, MCM2, MCM3, MCM8, MCMBP, MDC1, MED1, MED23, MELK, MEX3C, MEX3D, MFHAS1, MFN1, MIB1, MIS18BP1, MKI67, MLLT10, MMP14, MOB1A, MRE11, MSH2, MSI2, MTPN, MXD1, MYLIP, MYO6, NAA25, NAA35, NAA40, NAB1, NCAPD2, NCAPD3, NCAPG2, NCEH1, NCKAP1, NCOA3, NCOA6, NDE1, NEDD1, NEMP1, NFRKB, NFYA, NID1, NIPA1, NIPA2, NIPBL, NOLC1, NPEPPS, NR1I2, NRAS, NSD1, NSD2, NUDT21, NUFIP2, NUP107, NUP155, NUP160, NUP188, NUP205, NUP210, NUP58, NUSAP1, OAS3, ORC2, OSBPL8, PABIR2, PAH, PAK2, PAPSS1, PCNP, PDS5A, PELI1, PFAS, PFKFB3, PHF20, PHF6, PHIP, PI4KA, PIAS3, PLAGL2, PLG, PLXNC1, PM20D2, POGK, POGLUT3, POLA1, PPIL4, PPP1R12A, PPP6R1, PRC1, PRDM4, PRELID3B, PRIM1, PRKCI, PRKD3, PRKDC, PROSER1, PRPF38B, PRPF40A, PRRC2A, PRRC2C, PSIP1, PTBP3, PTPN1, PTPN12, PUM1, PURB, PUS7, PXYLP1, QKI, QSER1, QTRT2, RAB3GAP1, RACGAP1, RAD21, RAD51AP1, RAI1, RALGAPB, RAP2A, RAPGEF1, RAVER1, RBM12, RBM12B, RBM26, RECQL, RERE, RFC3, RFC5, RFWD3, RHOT1, RIF1, RNF138, RNF38, RNF4, RNF44, RNMT, RPRD1A, RRM1, RRP1B, RSRC1, S100PBP, SAA1, SAA2, SACK1D, SAMD4B, SAP130, SART3, SBF1, SBNO1, SCMH1, SEC23B, SENP1, SERPINE1, SESTD1, SETDB1, SGCB, SGCE, SIN3A, SIPA1L3, SKAP2, SKP2, SLC25A24, SLC2A2, SLC30A6, SLC38A4, SLC39A6, SLC41A1, SLC4A2, SLC71A2, SLC9D1, SLCO1B1, SMAD3, SMARCA5, SMARCC1, SMC1A, SMC2, SMC3, SMC4, SNRNP200, SNX12, SNX27, SNX6, SOAT1, SOCS5, SP1, SP3, SP4, SPIN4, SPRED1, SPTAN1, SPTLC1, SREBF2, SRPK1, SRPK2, STAM, STK24, STK35, STK36, STK4, STX2, SUCO, SUDS3, SUPT16H, SUZ12, SWAP70, SYNCRIP, SYNJ2, TAF1B, TAF4, TAF6, TAOK1, TASOR, TASOR2, TAT, TBL1XR1, TCERG1, TCF19, TCF20, TDG, TFDP1, TFRC, THOC2, TIMELESS, TMEM131, TMEM39A, TOP1, TOP2A, TOP2B, TOPBP1, TRIM32, TRIM33, TRIM37, TRIO, TRIP12, TRRAP, TTF2, TTI1, TTPA, TUG1, U2SURP, UBAP2, UBAP2L, UBN1, UBR5, UBXN7, UGCG, UNC5B, USP1, USP36, USP37, UTP20, VCL, VEZF1, VEZT, VGLL4, VHL, VIL1, VPS54, VRK2, WAC, WDFY1, WDR47, WDR6, WDR82, WEE1, WIPF2, WNK1, WRN, XPO1, XPO7, XPOT, XRN2, YEATS2, YOD1, YWHAQ, ZBED4, ZBTB12, ZBTB26, ZBTB34, ZBTB40, ZDHHC20, ZFC3H1, ZFR, ZFX, ZMIZ2, ZMYM1, ZMYM3, ZMYM4, ZNF107, ZNF12, ZNF28, ZNF292, ZNF37A, ZNF384, ZNF468, ZNF514, ZNF532, ZNF623, ZNF664, ZNF718, ZNF83, ZNF92, ZSCAN25
